Paper: PMC12149515
Gene lists read by software from the paper's tables and supplementary files (Rummagene). Names were converted to human gene symbols, whatever the organism studied; row order is not kept.

Column: CDTP2025-5632985.nxml-Table_4-Ligand
Genes (20): ADIPOQ, AKT1, ALB, CAT, CTNNB1, CXCL12, EDN1, EGF, ESR1, IL10, IL1A, IL4, IL6, MAPK3, NOS3, PTGS2, SIRT1, TNF, TP53, VEGFA
